Paper: PMC13681195
Source: Rummagene, which extracts columns of genes from supplementary tables. Genes are given as human symbols even where the study used another organism, and not in the table's order.

Column: v1.xml-Table_3-Ligands
Genes (5): BTN2A1, BTN3A2, BTN3A3, BTNL3, MR1
